Paper: PMC5984672
Gene lists read by software from the paper's tables and supplementary files (Rummagene). Names were converted to human gene symbols, whatever the organism studied; row order is not kept.

Column: ART-70-957-s001.docx-1-Gene_Region
Caption: of the rarer JIA categories. A full list of affiliations for consortia appears in **Supplementary Information**  Click here for additional data file
Genes (17): RUNX1 FAS IL2RB LTBR JAZF1 PRR5L IL2RA TYK2 PTPN2 PTPN22 IL6 COG6 ZFP36L1 STAT4 UBE2L3 RUNX3 ANKRD55

Column: ART-70-957-s001.docx-2-Gene_region
Caption: of the rarer JIA categories. A full list of affiliations for consortia appears in **Supplementary Information**  Click here for additional data file
Genes (43): DDX6 TYK2 IRAK1 RBPJ TRAF6 ARID5B BLK ANKRD55 CD2 CCL21 TLE3 IKZF3 IL2RA TNFAIP3 TAGAP CD40 RASGRP1 PRKCQ CD5 AFF3 IRF8 PADI4 GIN1 GATA3 FCGR2A CTLA4 IL6R PRDM1 PTPRC RCAN1 DNASE1L3 STAT4 REL MMEL1 SPRED2 IL2RB POU3F1 IRF5 TRAF1 CCR6 PTPN22 CD28 RUNX1

Column: ART-70-957-s001.docx-3-Gene_Region
Caption: of the rarer JIA categories. A full list of affiliations for consortia appears in **Supplementary Information**  Click here for additional data file
Genes (8): PTGS2 TAFA1 RAC2 THEMIS SERGEF PTPN22 SHMT2 PABPC4L
